Paper: PMC11958962
Gene lists read by software from the paper's tables and supplementary files (Rummagene). Names were converted to human gene symbols, whatever the organism studied; row order is not kept.

Column: Table1.xlsx-Sheet1-ABCB1
Genes (164): ACACB ACE ADAM10 ADRA1A ADRA2A ADRA2B ADRB1 ADRB2 AHR AKR1B1 AKR1B10 ALOX12 ALOX15 ALOX5 ANPEP APEX1 APP AVPR1B BACE1 C5AR1 CA1 CA12 CA13 CA14 CA2 CA3 CA4 CA5A CA5B CA6 CA7 CA9 CACNA1B CCND1 CCR1 CDC50A CDC50B CDK4 CDK5 CHRM1 CHRM2 CHRM4 CHRM5 CHRNA1 CHRNB4 CLK4 CPA1 CSNK2B CTNNB1 CTSD CXCL1 CXCL2 CXCL3 CYCS CYP1A1 CYP1A2 CYP1B1 CYP3A4 DPP8 DPP9 DRD1 EGFR ENPP1 ERAP1 ERN1 ERVFRD-1 ERVW-1 ESR2 F2 F3 FBP1 FGR FLT1 FPR1 FPR2 FTO FYN GBA2 GLO1 GLRA1 GLS GPR6 GRIA2 GRIN1 GUSB HSD11B1 HTR2C IMPDH2 ITGB1 KDM2A KDM3A KDM4A KDM4C KDM4E KDM6B KLF5 KLK7 LCK LTA4H MAOA MAOB MDM4 MET METAP2 MIF MMP1 MMP2 MMP9 NFE2L2 NFKB1 NGFR NOS2 NOS3 NOX1 NQO2 NR1I2 NR4A1 NTRK3 PARP1 PDE3A PDE3B PDGFRA PDGFRB PIK3R1 PIN1 PKIA PLAU PLK4 PRCP PRKCE PSMB1 PSMB2 PTGS1 PTGS2 PTPN1 PTPN11 QRFPR RELA REN RORB RXFP1 S1PR5 SAE1 SCN3A SLC13A5 SLC16A1 SLC1A3 SLC2A1 SLC6A2 SLC6A3 SLC6A5 SLC9A1 STAT1 STAT3 THRA TLR4 TLR9 TNIK TOP2A TPMT TRIM24 TTR TUBB1 TUBB3

Column: Table1.xlsx-Sheet1-APOE
Genes (1353): ABCA1 ABCA12 ABCA13 ABCA3 ABCA4 ABCA7 ABCB1 ABCB11 ABCB4 ABCB6 ABCC1 ABCC2 ABCC6 ABCC8 ABCC9 ABCG1 ABCG2 ABCG4 ABCG5 ABCG8 ABHD5 ABI2 ABO ACAD9 ACAN ACE ACE2 ACP5 ACSL4 ACTA1 ACTA2 ACTC1 ACTN1 ACVRL1 ADA2 ADAM10 ADAM17 ADAM33 ADAM8 ADAMTS1 ADAMTS13 ADAMTS4 ADAMTS5 ADAMTS7 ADAMTSL1 ADD1 ADH1B ADH1C ADIPOQ ADIPOR1 ADM ADORA2A ADORA2B ADRA2A ADRB2 ADRB3 AGER AGL AGPAT1 AGPAT2 AGT AGTR1 AGTR2 AGXT2 AHCY AHR AHSG AHSP AIF1 AKR1B1 AKT1 AKT2 ALB ALDH2 ALMS1 ALOX12 ALOX15 ALOX15B ALOX5 ALOX5AP ALPL AMPD1 AMPD2 ANG ANGPT1 ANGPT2 ANGPTL2 ANGPTL3 ANGPTL4 ANGPTL8 ANKH ANKRD1 ANKRD26 ANXA1 ANXA5 AOC3 AP3B1 APCDD1 APCS APEX1 APLN APLNR APOA1 APOA2 APOA4 APOA5 APOB APOBEC1 APOBR APOC1 APOC2 APOC3 APOD APOH APOL1 APOM APP APPL1 AR ARAF ARF1 ARG1 ARG2 ARID5B ARMS2 ARRB2 ASGR1 ASS1 ATF3 ATG7 ATG9B ATM ATP8B1 ATR ATRIP ATRX AXL B2M BANF1 BANK1 BAX BCL2 BDNF BGLAP BGN BHMT BHMT2 BLK BLM BLOC1S3 BLOC1S6 BMP2 BMP4 BMP6 BMPR2 BRAF BRAP BRCA1 BRCC3 BSCL2 BSG C1QA C1QL3 C1QTNF1 C1QTNF9 C1R C1S C2 C3 C4A C4B C5 C5AR1 CACNA1C CACNA1H CACNA2D1 CALM3 CALR CAMP CANT1 CAPN10 CAPN5 CARD8 CASP1 CASP3 CASR CAT CAV1 CAV2 CAVIN1 CBS CCBE1 CCDC71L CCDC92 CCL1 CCL11 CCL13 CCL15 CCL18 CCL19 CCL2 CCL21 CCL3 CCL4 CCL5 CCM2 CCN2 CCN3 CCND1 CCR1 CCR2 CCR5 CCR7 CCT7 CD14 CD163 CD274 CD28 CD34 CD36 CD4 CD40 CD40LG CD44 CD47 CD59 CD5L CD68 CD69 CD79A CD80 CD86 CD9 CDAN1 CDC42 CDH13 CDH5 CDK5 CDKAL1 CDKN1A CDKN1B CDKN1C CDKN2A CDKN2B CDKN3 CEACAM5 CEL CELA2A CELSR1 CEP19 CES1 CETP CFAP91 CFH CFHR1 CFHR3 CFTR CHD1 CHI3L1 CHIT1 CHST1 CHST2 CHUK CIDEC CISH CLCN1 CLDN14 CLEC4A CLTCL1 CLU CMA1 CMKLR1 CNR1 CNR2 CNTN1 COG2 COL18A1 COL1A1 COL3A1 COL4A1 COL4A2 COL5A1 COL8A1 COMT COPS5 COX5A CP CPE CPS1 CR2 CREB1 CREB3L3 CREG1 CRP CSF1 CSF1R CSF2 CSF3 CSN1S1 CSRP3 CST3 CTH CTLA4 CTNNB1 CTRC CTSA CTSB CTSK CTSL CTSS CUBN CUL9 CX3CL1 CX3CR1 CXCL1 CXCL10 CXCL12 CXCL13 CXCL16 CXCL5 CXCL8 CXCL9 CXCR2 CXCR3 CXCR4 CXCR5 CXCR6 CYBA CYBB CYCS CYP11B2 CYP19A1 CYP1A1 CYP1A2 CYP27A1 CYP27B1 CYP2C19 CYP2C8 CYP2C9 CYP2E1 CYP2J2 CYP39A1 CYP3A4 CYP3A5 CYP46A1 CYP7A1 CYP7B1 CYP8B1 DCHS1 DCN DDAH1 DDAH2 DDIT3 DGAT1 DHX9 DKK1 DLL4 DMPK DMRTA1 DNAH5 DNAH8 DNASE1 DNASE1L3 DNM1L DNMT1 DNMT3A DNMT3B DOCK6 DPH3 DPP4 DSG2 DSP DTNBP1 DUSP1 DYNC2LI1 EBF3 ECE1 EDN1 EDNRA EDNRB EFEMP1 EGF EGFR EGR1 EIF1AD EIF2AK3 ELANE ELAVL1 ELK1 ELMO2 ELN EMD ENG ENPP1 ENTPD1 EOGT EP300 EPHB4 EPHX2 EPO EPOR ERCC1 ERCC6 ERCC8 ERF ERN1 ESM1 ESR1 ESR2 ETS1 ETV6 EXO1 EZH2 F10 F11 F11R F12 F13A1 F13B F2 F2R F2RL1 F3 F5 F7 F8 F9 FABP12 FABP2 FABP3 FABP4 FABP5 FADS1 FAM186A FAS FASLG FASN FAT4 FBLN5 FBN1 FBN2 FCAMR FCGR2A FCGR2B FCGR3A FCGR3B FDFT1 FDX1 FEM1A FEM1B FEN1 FGA FGB FGF19 FGF2 FGF21 FGF23 FGF3 FGF9 FGFR1 FGG FLI1 FLNA FLNC FLT1 FLT4 FMN2 FMO3 FMOD FN1 FNDC5 FOS FOXC2 FOXE3 FOXO1 FOXO3 FOXP3 FPR2 FRS2 FTO FURIN FUT3 FYB1 G6PC2 G6PD GALK1 GAS6 GATA1 GATA2 GATA4 GBA1 GC GCG GCH1 GCK GCKR GCLC GCLM GDF15 GDF2 GFI1B GGCX GGT1 GH1 GHR GHRHR GHRL GHSR GJA1 GJA4 GJA5 GJC2 GLA GLB1 GLMN GLO1 GLP1R GNA11 GNA14 GNAQ GNAS GNB3 GNE GNMT GP1BA GP1BB GP6 GP9 GPBP1 GPD1 GPER1 GPIHBP1 GPR132 GPR146 GPR55 GPT GPX1 GPX3 GPX4 GRAMD1C GRK4 GRN GSK3B GSR GSTA4 GSTM1 GSTO1 GSTP1 GSTT1 GUCY1A1 GYS1 GZMB H2AX H3-3B H3C1 H3C12 H3C13 HABP2 HAMP HBA1 HBB HBEGF HDAC1 HDAC2 HDAC3 HDAC9 HDLBP HELLS HERPUD1 HEY2 HFE HGF HHIPL1 HIF1A HLA-DQB1 HLA-DRB1 HMCN1 HMGB1 HMGCR HMOX1 HNF1A HNF1B HNF4A HOXA11 HP HPS1 HPS3 HPS4 HPS5 HPS6 HPSE HPX HRAS HS3ST1 HSD11B1 HSD3B7 HSPA12B HSPA4 HSPA5 HSPA8 HSPB1 HSPB2 HSPD1 HTR2A HTR3A HTRA1 HYAL1 IBSP ICAM1 ICOS ID3 IDH1 IDH2 IDO1 IDS IDUA IFNA1 IFNG IFNGR1 IFNGR2 IGBP1 IGF1 IGF1R IGF2 IGF2BP2 IGFBP1 IGFBP2 IGFBP3 IKBKB IKBKG IL10 IL12A IL12B IL13 IL15 IL17A IL17B IL18 IL18R1 IL19 IL1A IL1B IL1R1 IL1R2 IL1RAPL2 IL1RN IL2 IL20 IL20RA IL21 IL23A IL23R IL27 IL2RA IL32 IL33 IL37 IL4 IL5 IL6 IL6R IL6ST IL7 IL9 ILK INS INSIG1 INSIG2 INSR IRAK1 IRF2BP2 IRF5 IRF7 IRGM IRS1 IRS2 ITGA2 ITGA2B ITGA4 ITGAL ITGAM ITGAV ITGAX ITGB1 ITGB2 ITGB3 ITIH4 ITLN1 IVD JAG1 JAK1 JAK2 JAM3 JAZF1 JCAD JUN KCNE1 KCNE2 KCNJ11 KCNJ2 KCNJ5 KCNK1 KCNK2 KCNQ1 KDR KEAP1 KEL KIAA0319L KIF11 KIF23 KIF6 KISS1R KL KLF11 KLF2 KLF4 KLF5 KNG1 KRAS KRIT1 LAMA4 LBP LBR LCAT LCN2 LCT LDB2 LDLR LDLRAP1 LECT2 LEP LEPR LGALS2 LGALS3 LGMN LIAS LIPA LIPC LIPE LIPF LIPG LIPI LIPM LMAN1 LMF1 LMNA LMNB1 LMNB2 LOX LPA LPIN1 LPL LPXN LRP1 LRP2 LRP5 LRP6 LRP8 LRRC18 LTA LTA4H LTB LTB4R LTB4R2 LYVE1 LZTR1 MAOB MAP2K1 MAP2K2 MAP3K3 MAPK1 MAPK10 MAPK14 MAPK3 MAPK7 MAPK8 MAPT MARS1 MASP2 MASTL MAT2A MAX MB MBL2 MC4R MCAM MCFD2 MCPH1 MDM2 MECOM MECP2 MEF2A MEF2C MEFV MERTK MET METTL14 METTL3 MFAP5 MFGE8 MGP MIA3 MICA MIF MLH1 MLKL MME MMP1 MMP10 MMP12 MMP13 MMP14 MMP2 MMP3 MMP7 MMP8 MMP9 MMUT MPL MPO MRE11 MRPL10 MS4A2 MSH3 MSR1 MT-CYB MT2A MTHFD1 MTHFD1L MTHFR MTNR1B MTOR MTR MTRR MTTP MYBPC3 MYD88 MYH11 MYH6 MYH7 MYH9 MYLIP MYLK MYO7A MYOCD NAMPT NAT2 NBEAL2 NBN NCF1 NCF2 NCOA2 NDE1 NECTIN2 NEIL3 NEU1 NEUROD1 NEXN NF1 NF2 NFAT5 NFE2L2 NFKB1 NFKB2 NFKBIA NFKBIB NFKBIE NGF NINJ1 NIPSNAP3B NLRP3 NOD1 NOD2 NOS1 NOS1AP NOS2 NOS3 NOTCH1 NOTCH2 NOTCH3 NOTCH4 NOX1 NOX4 NOX5 NPC1 NPC1L1 NPC2 NPM1 NPPA NPPB NPPC NPY NQO1 NR1H2 NR1H3 NR1H4 NR1I2 NR3C1 NR3C2 NR4A1 NR4A2 NR4A3 NRAS NRG1 NT5E NTM NTN1 NTRK2 NUMB OGG1 OGN OLFML2B OLR1 OR6A2 OR8U3 ORAI1 OSM OTC P2RX7 P2RY12 PAFAH2 PALLD PAPPA PARP1 PARP15 PAX4 PAX6 PCCA PCCB PCNA PCNT PCSK2 PCSK5 PCSK9 PCYT1A PDCD1 PDCD10 PDE3A PDE4D PDGFA PDGFB PDGFC PDGFRA PDGFRB PDX1 PDYN PECAM1 PF4 PGF PGLYRP1 PHACTR1 PIEZO1 PIGR PIK3C2A PIK3C2G PIK3CA PIK3CB PIK3CG PIK3R1 PIK3R2 PIK3R5 PINX1 PITPNA PIWIL1 PLA2G10 PLA2G2A PLA2G2D PLA2G3 PLA2G4A PLA2G7 PLAT PLAU PLAUR PLCB1 PLCG1 PLEKHA1 PLG PLIN1 PLIN2 PLN PLTP PMM2 PNLIP PNP PNPLA2 PNPLA3 PNPLA5 POLB POLD1 POLR1C POMC PON1 PON2 PON3 POSTN POT1 PPARA PPARD PPARG PPARGC1A PPBP PPIA PPP1R17 PPP1R3A PRF1 PRKAA1 PRKAA2 PRKAB1 PRKAB2 PRKACA PRKACG PRKAG1 PRKAG2 PRKAG3 PRKCB PRKCD PRKCG PRKCH PRKG1 PRL PROC PROCR PROS1 PRTN3 PSEN1 PSEN2 PSMA6 PTAFR PTEN PTGDS PTGES PTGIS PTGS1 PTGS2 PTH PTOV1 PTPN1 PTPN11 PTPN14 PTPN22 PTPRC PTPRJ PTX3 PXK PYCARD PYGM RAB27A RAC1 RAD50 RAD51 RAD52 RAF1 RALBP1 RARRES2 RASA1 RASSF9 RB1 RBM20 RBM8A RBP4 RECK RECQL RECQL4 RECQL5 RELA RELN REN RETN RFX6 RGS2 RGS9 RGS9BP RHOA RHOD RIPK1 RNF213 ROBO4 ROCK1 RORA RPA1 RPA2 RPS6KA1 RSAD2 RTN4 RUNX1 RUNX2 RXRA RYR1 RYR2 RYR3 S100A12 S100A8 S100A9 S1PR1 S1PR2 SAA1 SAA2 SAA2-SAA4 SAA4 SAMD1 SAMD9 SAMSN1 SAR1B SCAP SCARA3 SCARB1 SCARB2 SCD SCN5A SCNN1A SCNN1B SCNN1G SDC1 SDC2 SDC4 SDHB SELE SELENOS SELL SELP SELPLG SERGEF SERPINA1 SERPINA12 SERPINB1 SERPINC1 SERPIND1 SERPINE1 SERPINF1 SERPINF2 SERPING1 SFTPD SH2B3 SHBG SHOC2 SIRT1 SIRT3 SIRT6 SLC10A2 SLC11A1 SLC12A4 SLC17A4 SLC17A5 SLC19A2 SLC22A8 SLC25A40 SLC29A3 SLC2A1 SLC2A10 SLC2A2 SLC2A4 SLC2A9 SLC30A8 SLC9A1 SLCO1B1 SLFN14 SMAD2 SMAD3 SMAD4 SMAD6 SMAD7 SMARCA2 SMARCA4 SMARCAL1 SMO SMPD1 SNCA SNX14 SOAT1 SOAT2 SOCS1 SOCS3 SOD1 SOD2 SOD3 SORCS1 SORL1 SORT1 SOS1 SOST SOX18 SP1 SPARC SPEG SPG11 SPI1 SPP1 SPRED1 SPRTN SQSTM1 SRA1 SRC SREBF1 SREBF2 SRF SRFBP1 SST SSTR2 ST3GAL4 STAMBP STAP1 STAT1 STAT3 STAT4 STEAP3 STIM1 STK11 SUCNR1 SULT1A3 SUN1 TARDBP TAT TBC1D4 TBXA2R TBXAS1 TCF7L2 TCN1 TCN2 TEK TERF1 TERF2 TERT TET2 TF TFAP2A TFPI TFPI2 TGFB1 TGFB2 TGFB3 TGFBR1 TGFBR2 TGM2 THBD THBS1 THBS2 THBS4 THPO THSD1 THSD4 TIMP1 TIMP2 TIMP3 TLR1 TLR2 TLR4 TLR6 TLR7 TLR9 TMEM127 TNC TNF TNFAIP3 TNFRSF10A TNFRSF11B TNFRSF12A TNFRSF18 TNFRSF1A TNFRSF1B TNFRSF4 TNFRSF9 TNFSF10 TNFSF11 TNFSF12 TNFSF13 TNFSF13B TNFSF4 TNIP1 TNNI3 TNNT2 TNXB TOR2A TP53 TPM1 TPO TRAF1 TRAF2 TRAF6 TRAPPC11 TRB TREM1 TREML4 TREX1 TRIB1 TRIB3 TRPM6 TSC1 TSC2 TSLP TSPO TTN TTR TUBB1 TUG1 TUSC1 TXN TXNIP TXNRD1 TYRO3 UBE2L3 UBIAD1 UCP1 UCP2 UCP3 UGT1A1 USF1 USP18 UTP20 UTS2 UTS2R VAMP3 VCAM1 VCAN VCL VCP VDR VEGFA VEGFB VEGFC VHL VIM VKORC1 VLDLR VTN VWF WAS WDFY4 WFS1 WIPF1 WIZ WNT5A WRN WWTR1 XBP1 XDH XK XPR1 XRCC4 XRCC5 XRCC6 XYLT1 XYLT2 YAP1 ZBTB20 ZEB2 ZFYVE19 ZFYVE21 ZHX3 ZMPSTE24 ZNF202 ZNF687 ZPR1 ZSWIM6

Column: Table1.xlsx-Sheet1-RPL8
Genes (413): ABCC1 ABCC5 ABHD12 ACADSB ACO1 ACOT1 ACSF2 ACSL1 ACSL3 ACSL4 ACVR1B ADAM23 ADAMTS13 ADIPOQ AEBP2 AGPAT3 AGPS AHCY AIFM2 AKR1C1 AKR1C2 AKR1C3 AKT1S1 ALDH3A2 ALOX12 ALOX12B ALOX15 ALOX15B ALOX5 ALOXE3 AMN ANO6 AQP3 AQP5 AQP8 AR ARF6 ASAH2 ATF2 ATF3 ATF4 ATG13 ATG16L1 ATG3 ATG4D ATG5 ATG7 ATM ATP5MC3 BACH1 BAP1 BCAT2 BECN1 BEX1 BID BMAL1 BRD2 BRD3 BRD4 BRD7 BRDT BRPF1 CA9 CAMKK2 CARS1 CAV1 CBS CCDC6 CD44 CD82 CDC25A CDCA3 CDH1 CDKN1A CDKN2A CDO1 CFL1 CGAS CHAC1 CHMP1A CHMP5 CHMP6 CHP1 CIRBP CISD1 CISD2 CISD3 CLTRN COPZ1 COX4I2 CP CPEB1 CREB1 CREB3 CREB5 CS CTSB CYB5R1 CYBB CYGB CYP4F8 DAZAP1 DCAF7 DDR2 DECR1 DHODH DLD DNAJB6 DPEP1 DPP4 DUOX1 DUOX2 ECH1 EGFR EGLN2 EGR1 ELAVL1 ELOVL5 EMC2 ENO3 ENPP2 EPAS1 ETV4 EZH2 FABP4 FADS1 FADS2 FANCD2 FAR1 FBXW7 FGF21 FH FLT3 FNDC5 FOXO4 FTH1 FTL FTMT FURIN FXN FZD7 G6PD GABARAPL1 GABARAPL2 GALNT14 GCH1 GCLC GDF15 GJA1 GLRX5 GLS2 GOT1 GPAT4 GPX4 GRIA3 GSK3B GSTM1 GSTZ1 HCAR1 HDDC3 HELLS HIF1A HILPDA HMGB1 HMOX1 HRAS HSF1 HSPA5 HSPB1 IDH1 IDH2 IDO1 IFNA1 IFNA10 IFNA13 IFNA14 IFNA16 IFNA17 IFNA2 IFNA21 IFNA4 IFNA5 IFNA6 IFNA7 IFNA8 IFNG IL1B IL6 INTS2 IREB2 ISCU JUN KDM3B KDM4A KDM5A KDM5C KDM6B KEAP1 KIF20A KLF2 KLHDC3 KMT2D KRAS LAMP2 LCE2C LCN2 LGMN LIFR LIG3 LONP1 LPCAT3 LPIN1 LYRM1 MAP1LC3A MAP3K11 MAP3K14 MAPK1 MAPK14 MAPK3 MAPK8 MAPK9 MAPKAP1 MARCHF5 MDM2 MDM4 MEF2C METTL14 MFN2 MGST1 MIB1 MIB2 MICU1 MIOX MLLT1 MLST8 MMD MPC1 MS4A15 MT1G MTCH1 MTDH MTF1 MTOR MUC1 MYB MYCN NCOA3 NCOA4 NDRG1 NEDD4 NEDD4L NF2 NFE2L2 NFS1 NOS2 NOX1 NOX3 NOX4 NOX5 NQO1 NR1D1 NR1D2 NR4A1 NR5A2 NRAS NT5DC2 NUPR1 OSBPL9 OTUB1 P4HB PANX1 PANX2 PAQR3 PARK7 PARP1 PARP10 PARP11 PARP12 PARP14 PARP15 PARP16 PARP2 PARP3 PARP4 PARP6 PARP8 PARP9 PDK4 PDSS2 PEBP1 PEDS1 PEX10 PEX12 PEX2 PEX3 PEX6 PGD PGRMC1 PHF21A PHKG2 PIEZO1 PIK3CA PIR PLA2G6 PLIN2 PML POM121L12 POR PPARA PPARD PPARG PPP1R13L PRDX1 PRDX6 PRKAA1 PRKAA2 PRKCA PROK2 PROM2 PRR5 PTEN PTPN18 PTPN6 QSOX1 RARRES2 RB1 RBMS1 RELA RICTOR RPTOR RRM2 SAT1 SCD SCP2 SELENOI SENP1 SESN2 SIAH2 SIRT1 SIRT2 SIRT3 SIRT6 SLC11A2 SLC16A1 SLC1A5 SLC25A28 SLC38A1 SLC39A14 SLC39A7 SLC3A2 SLC40A1 SLC7A11 SMAD7 SMG9 SMPD1 SNCA SNX4 SNX5 SOCS1 SOX2 SQSTM1 SRC SREBF1 SREBF2 SRSF9 STAT3 STING1 STK11 SUV39H1 TAFAZZIN TBK1 TERT TF TFAM TFAP2A TFR2 TFRC TGFB1 TGFBR1 TIMM9 TIMP1 TLR4 TMBIM4 TMSB4X TMSB4Y TNFAIP3 TOR2A TP53 TP63 TRIB2 TRIM21 TRIM26 TRIM46 TSC1 TTPA TXN TYRO3 ULK1 ULK2 USP11 USP35 USP7 VCP VDAC2 VDR WIPI1 WIPI2 WWTR1 YAP1 YTHDC2 YY1AP1 ZEB1 ZFP36

Column: Table1.xlsx-Sheet1-BCL2
Genes (650): AATF ABCB1 ABL1 ACHE ACIN1 ACTA2 ADA ADIPOQ AEN AGER AIFM1 AIFM2 AIFM3 AIMP1 AIRE AKT1 AKT2 AKT3 ALB ALOX12 ALOX5 ALPP ANXA1 ANXA5 AP3B1 APAF1 APC APEX1 API5 APOE APP AR AREL1 ATF2 ATF3 ATF4 ATF6 ATG5 ATM ATR ATRAID AURKA AVEN AXIN1 AXL BAD BAG1 BAG3 BAG4 BAG6 BAK1 BAX BBC3 BCAP31 BCL10 BCL2A1 BCL2L1 BCL2L10 BCL2L11 BCL2L12 BCL2L13 BCL2L14 BCL2L15 BCL2L2 BCL6 BCR BDNF BECN1 BFAR BID BIK BIRC2 BIRC3 BIRC5 BIRC6 BIRC7 BLCAP BMF BMP2 BMP4 BMP6 BNIP3 BNIP3L BOK BRAF BRCA1 BTK C1QBP CAAP1 CAPN1 CAPN2 CARD11 CARD16 CARD8 CASP1 CASP10 CASP12 CASP14 CASP2 CASP3 CASP4 CASP5 CASP6 CASP7 CASP8 CASP8AP2 CASP9 CAT CAV1 CBL CCAR1 CCAR2 CCL2 CCNA2 CCNB1 CCND1 CCND3 CCR7 CD27 CD274 CD28 CD36 CD38 CD4 CD40 CD40LG CD44 CD47 CD5L CD69 CD80 CDC25A CDC25C CDH1 CDK1 CDK11B CDK2 CDK4 CDK5 CDK5R1 CDK6 CDKN1A CDKN1B CDKN2A CDKN3 CENPS CFLAR CHEK1 CHEK2 CHUK CIAPIN1 CIDEA CIDEC CLU CRADD CREB1 CSE1L CSF2 CSF3 CSNK2A1 CTLA4 CTNNB1 CTPS1 CTSB CTSD CXCL12 CXCL8 CXCR4 CYBB CYCS CYLD DAD1 DAP3 DAPK1 DAPK2 DAPK3 DAXX DDIAS DDIT3 DEDD DFFA DFFB DIABLO DNAJA3 DNASE1L3 DNM1L DNMT1 DPF2 DUSP1 DUSP19 DYNLL1 E2F1 ECSCR EGF EGFR EGR1 EI24 EIF2AK2 EIF2AK3 EIF2S1 EIF4E ELAPOR1 ELAPOR2 ENDOG EP300 EPO ERBB2 ERBB3 ERBB4 ERN1 ESR1 ESR2 EZH2 FADD FAF1 FAIM2 FAS FASLG FASN FCGR2B FCMR FGF2 FGFR2 FGFR3 FHIT FLT3 FNIP2 FOS FOXO1 FOXO3 FOXP3 GADD45A GAPDH GAS2 GAS6 GATA2 GCG GDF15 GIMAP5 GORASP1 GRB2 GSDMD GSDME GSK3A GSK3B GSN GSTP1 GZMB H2AX HAVCR2 HAX1 HDAC1 HDAC2 HDAC3 HDAC9 HGF HIF1A HIPK2 HK2 HMGB1 HMOX1 HRAS HRK HSP90AA1 HSP90AB1 HSP90B1 HSPA1A HSPA4 HSPA5 HSPA8 HSPA9 HSPB1 HSPD1 HTRA2 HTT IAPP ICAM1 IER3 IFI27 IFIH1 IFNA1 IFNB1 IFNG IGF1 IGF1R IGF2 IGF2R IGFBP3 IKBKB IKBKG IL10 IL15 IL17A IL18 IL1A IL1B IL2 IL24 IL2RA IL2RG IL3 IL4 IL5 IL6 IL7 IL7R IL9 ING1 INS IRF1 IRF3 IRS1 ITCH ITGAM ITGB1 ITPR1 JAK1 JAK2 JAK3 JUN JUND KAT5 KDR KIT KITLG KRAS KRT18 LCK LCN2 LEP LGALS1 LGALS3 LMNA LMNB1 LMTK1 LTA LTBR LYN LYST MADD MAGT1 MALT1 MAP2K1 MAP2K2 MAP2K3 MAP2K4 MAP2K6 MAP2K7 MAP3K1 MAP3K14 MAP3K5 MAP3K7 MAPK1 MAPK10 MAPK11 MAPK14 MAPK3 MAPK8 MAPK8IP1 MAPK9 MAPT MCL1 MDM2 MDM4 MEF2A MEF2D MEFV MET MFN2 MIF MKI67 MLH1 MLKL MMP2 MMP9 MOAP1 MTOR MYC MYCN MYD88 NAIF1 NAIP NDRG1 NFE2L2 NFKB1 NFKB2 NFKBIA NGF NGFR NIBAN1 NIBAN2 NIBAN3 NLRC4 NLRP1 NLRP3 NOL3 NOS1 NOS2 NOS3 NOTCH1 NOX4 NPM1 NQO1 NR3C1 NR4A1 NRAS NRG1 NRP1 NTRK1 NTRK2 NUMA1 ODC1 OLR1 OPA1 P2RX7 PAK1 PAK2 PARK7 PARP1 PAWR PCNA PCSK9 PDCD1 PDCD10 PDCD4 PDCD5 PDCD6 PDCD6IP PDGFRB PDPK1 PEA15 PERP PHLDA1 PIDD1 PIK3CA PIK3CB PIK3CD PIK3CG PIK3R1 PIK3R2 PIM1 PINK1 PLCG1 PLEKHF1 PLEKHF2 PLK1 PMAIP1 PML PPARA PPARG PPM1D PPP1R13B PPP1R13L PPP1R15A PPP2CA PPP2CB PRDX1 PRDX5 PRF1 PRKAA1 PRKAB1 PRKCA PRKCB PRKCD PRKCE PRKCH PRKCI PRKCQ PRKCZ PRKD1 PRKDC PRKN PRPF8 PSEN1 PTEN PTGS2 PTK2 PTK2B PTPA PTPN11 PTPN13 PTPN3 PTRH2 PYCARD RAB27A RAC1 RAF1 RARA RARB RASGRP1 RASSF1 RB1 RBM5 REL RELA RELB RET RHOA RHOB RIPK1 RIPK2 RIPK3 RNASEL RNF31 RNF34 RNF7 ROCK1 RPS27A RPS3 RPS6KA1 RPS6KB1 S100A8 S100A9 SATB1 SEPTIN4 SERPINB5 SFN SFRP1 SH2D1A SH3GLB1 SHC1 SIAH1 SIRT1 SIVA1 SKP2 SLC25A4 SLC25A5 SLC25A6 SMAD2 SMAD4 SMAD7 SMPD1 SMPD2 SNCA SOCS3 SOD1 SOD2 SP1 SPHK1 SPHK2 SPP1 SPTAN1 SQSTM1 SRC STAT1 STAT3 STAT5A STAT5B STK11 STK17A STK17B STK24 STK3 STK4 STPG1 STUB1 STX11 STXBP2 SUMO1 SYVN1 TAX1BP1 TERT TET2 TFAP2A TGFA TGFB1 TGFBR1 TGFBR2 TGM2 THAP1 THBS1 THOC1 TIA1 TIAL1 TIGAR TIMP1 TIMP3 TLR2 TLR3 TLR4 TMBIM6 TNF TNFAIP3 TNFRSF10A TNFRSF10B TNFRSF10C TNFRSF10D TNFRSF11B TNFRSF12A TNFRSF13B TNFRSF13C TNFRSF1A TNFRSF1B TNFRSF21 TNFRSF25 TNFRSF6B TNFSF10 TNFSF11 TNFSF12 TNFSF13 TNFSF13B TNFSF14 TOP1 TP53 TP53AIP1 TP53BP2 TP63 TP73 TPT1 TRADD TRAF1 TRAF2 TRAF3 TRAF5 TRAF6 TREX1 TRIAP1 TRIM27 TSC2 TSPO TUG1 TXN TXN2 TYMP TYMS UACA UBC UNC13D UNC5A UNC5B VDAC1 VDAC2 VEGFA VIM WAS WT1 WWOX XAF1 XBP1 XIAP XRCC6 YAP1 YWHAB YWHAE YWHAG YWHAH YWHAQ YWHAZ YY1 ZAP70
